Paper: PMC10249226
Gene lists read by software from the paper's tables and supplementary files (Rummagene). Names were converted to human gene symbols, whatever the organism studied; row order is not kept.

Column: 13578_2023_1061_MOESM1_ESM.docx-0-
Caption: siRNAs targeting PHLDA**1**  Additional file 1: Table S1. Log fold change values of 12 genes in residual tumor cells after neoadjuvant chemotherapy for LUAD, ESCC, and cisplatin-resistant cell lines. Table S2. The sequences and melting temperatureof the primers used in our research, whether they span exon junctions. Table S3
Genes (12): ALCAM, CAV2, CD9, DSG2, DUSP23, IGFBP3, PERP, PHLDA1, PRSS23, SPATS2L, SPINT2, VDAC3
